Gene lists read by software from the paper's tables and supplementary files (Rummagene). Names were converted to human gene symbols, whatever the organism studied; row order is not kept.

Genes (7): GBA1, LRRK2, PARK7, PINK1, PRKN, SNCA, VPS35
Column: jmd-19080.nxml--Synonym
Caption: including PRKN, PINK1, DJ-1, ATP13A2, PLA2G6, FBXO7, DNAJC6, SYNJ1, SPG11, VPS13C, PODXL, and PTRHD1 (**Table 1**)  Most common types of genetic Parkinson’s diseaseSNCAparkin (PRKN)PINK1DJ-1LRRK2VPS35GBA

Genes (6): GBA1, LRRK2, PARK7, PINK1, SNCA, VPS35
Column: jmd-19080.nxml--Gene

Paper: PMC7280945
